Source: Rummagene, which extracts columns of genes from supplementary tables. Genes are given as human symbols even where the study used another organism, and not in the table's order.

Genes (5): DIO3, C3, C2, C4A, DIO2
Column: materials-17-00212.nxml--NO
Caption: fractal dimension fitting curves of QSRPC in group C and CSRPC in group D. **Table 8**  The fractal dimension and fractal characteristic parameterC1C2C3C4D1D2D3D4

Paper: PMC10780232
